Paper: PMC11673605
Source: Rummagene, which extracts columns of genes from supplementary tables. Genes are given as human symbols even where the study used another organism, and not in the table's order.

Column: biology-13-01034.nxml-Table_2-Gene
Genes (18): BCL11B CC2D2A CCDC3 CDNF ESRRG FAM117A GHRHR INMT KCNK2 LRFN3 LRRC8C MINDY4 NBAS NEBL SGCZ TNFRSF19 TUSC3 ULK4

Column: biology-13-01034.nxml-Table_3-Gene
Genes (6): ADCYAP1R1 CCDC3 MINDY4 NEUROD6 ULK4 ZNRF2
